Gene lists read by software from the paper's tables and supplementary files (Rummagene). Names were converted to human gene symbols, whatever the organism studied; row order is not kept.

Genes (12): CSF3 ERBB2 FOXO1 IFNG IL1B IL2 IL6 PTGER2 SPI1 STAT3 TGFB1 TNF
Column: v1.xml-Table_4B-Upstream_Regulator_Gene_ID

Paper: PMC10795715
